Gene lists read by software from the paper's tables and supplementary files (Rummagene). Names were converted to human gene symbols, whatever the organism studied; row order is not kept.

Genes (6): C2, C3, C4A, C5, CD4, SLC25A5
Column: 41598_2025_30836_MOESM1_ESM.docx-0-Well_number

Paper: PMC12789543
